Source: Rummagene, which extracts columns of genes from supplementary tables. Genes are given as human symbols even where the study used another organism, and not in the table's order.

Genes (18): ABI1 AMDHD2 C1QTNF5 CALY CBLN2 CD46 CDC42EP5 CLIC2 FANCC FBXL2 FSCN2 H2AC12 H3C15 INS NKPD1 PPBP PTX4 SAXO4
Column: v1.xml-Table_1-GeneID

Paper: PMC5354304
